Source: Rummagene, which extracts columns of genes from supplementary tables. Genes are given as human symbols even where the study used another organism, and not in the table's order.

Genes (10): PTK2, MET, RIPK2, ALK, IRAK4, SLC7A1, AR, TBK1, BRD4, TRIM24
Column: main.nxml--Target

Paper: PMC7016280
